Source: Rummagene, which extracts columns of genes from supplementary tables. Genes are given as human symbols even where the study used another organism, and not in the table's order.

Genes (11): CYP1A1 CYP1A2 CYP2C18 POR UGT1A10 UGT1A5 UGT1A6 UGT1A7 UGT1A8 UGT1A9 UGT2B10
Column: mmc1.pdf-1-Closest; mmc1.pdf-2-Unnamed_2; mmc1.pdf-3-Closest

Paper: PMC10824469
